Gene lists read by software from the paper's tables and supplementary files (Rummagene). Names were converted to human gene symbols, whatever the organism studied; row order is not kept.

Genes (665): PLCB1 GABRA1 POGZ SYNE1 SNX19 SCN8A CYFIP1 ZNF8 CACNB2 GPX1 ATRX FBXO33 SCN2A IMMP2L ALOX5AP HTR7 GLO1 STXBP5 ITGA4 KCNQ3 SHANK1 PCDHA1 ZBTB20 GALNT13 POMGNT1 GLRA2 SLC6A8 GPHN FMR1 CHD2 FGFBP3 CDH22 KMO SAE1 FAT1 SRD5A2 CAMK4 SLC30A5 GRIN1 PRUNE2 SLC24A2 RIMS1 RBMS3 PTPRB EPC2 MBD3 UPB1 DCX GIGYF1 PCDHA7 ST8SIA2 SETD5 BRCA2 MAP2 EXT1 ZNF713 NIPBL MDGA2 TBR1 PCDH19 PTPRC AVPR1A APP UBE3B TOMM20 SLC29A4 GRM1 VIL1 PCDHA4 RAPGEF4 GSN DPP10 FABP3 PAX5 CNTNAP2 DISC1 RPS6KA3 ERBB4 PPP1R1B ADAMTS18 TCF7L2 RBFOX1 DIAPH3 MSR1 FBXO40 TBL1X GTF2I COP1 PRICKLE1 HCFC1 CACNA1G KATNAL2 TBC1D7 TUBGCP5 SPAST PSD3 SEZ6L2 ICA1 SLIT3 NRXN2 NTRK1 SGSM3 HLA-DRB1 ADK LRRC7 DOLK NLGN4Y OPHN1 CIMAP1D DNAJC19 ARX SLC25A27 NRP2 TSPAN7 YEATS2 MET GABRA4 SYT3 SOX5 F13A1 RAI1 NLGN4X GSTM1 MCC CX3CR1 WAC PCDHGA11 ADORA3 KCNJ10 MACROD2 MBD6 ARHGAP15 SHANK2 HMGN1 RPL10 RPP25 ATRNL1 PLN HCN1 FAM135B KMT5B PECR SH3KBP1 ANKRD11 SCN7A SLC9A6 MBD5 YWHAE MYT1L GRIK2 DLX2 TMLHE FOXP2 PCDHA12 GRIN2A KCTD13 AGMO THRA NAA15 MBD4 SLC6A3 PCDHAC2 NELL1 PER1 ROBO1 SATB2 KIF5C SLC25A12 SBF1 SLC39A11 RAB39B IL1RAPL1 SDK1 CACNA1D HSD11B1 CD38 CLTCL1 SYAP1 TBX1 SUCLG2 CACNA1F PRICKLE2 SYNGAP1 SLC35A3 CAPRIN1 ATG7 DSCAM UBR7 SLITRK5 APH1A DCTN5 ZNF827 NTNG1 TRIM33 CDH9 NIPA2 DNM1L EN2 EHMT1 LRRC1 DLX1 DYRK1A GRID2 UBE2H DNER DYDC2 MEF2C PRSS38 PTGS2 USP9Y PDE1C SYT17 HOXA1 GRM8 SLC9A9 GAN SLC16A7 MTHFR HNRNPH2 NRXN1 NLGN2 PPP1R3F CSMD1 ADNP CEP290 MBD1 OGT PTCHD1 HEPACAM STK39 PXDN CHRNA7 EXOC6B KPTN RORA DYDC1 DPP6 VPS13B NR3C2 KCNJ2 NTRK3 ATXN7 ROBO2 ZNF407 MYO16 FOXG1 TSN INPP1 DRD3 GRIP1 THBS1 CEP41 ESR1 PCDHA13 PATJ BDNF MYO9B NSMCE3 ALDH5A1 ZNF385B DDX53 KIAA1586 CADM1 HDAC6 SLC38A10 SHANK3 PCDHA2 SCFD2 TERB2 BBS4 CUL3 EGR2 PON1 REEP3 FABP7 MAGEL2 NRXN3 WNT2 LRPPRC LRP2 BICDL1 UBE3A PPFIA1 PIK3R2 NRG1 CHD7 GPR37 FOXP1 ZNF804A CNR2 BAIAP2 TMEM231 NPAS2 TBC1D5 AGAP1 TOP1 PAH SNRPN AUTS2 WDFY3 C12orf57 GABRB3 EIF4EBP2 DAPK1 LAMB1 KLC2 MRTFB HERC2 CHRM3 SLC4A10 CACNA1H MAPK1 MSN SETDB2 TNRC6B PITX1 NDUFA5 AR NF1 TAF1C STXBP1 HRAS KDM5B ADORA2A CNTNAP4 CHD8 MTX2 PCDH8 CDH10 RPS6KA2 NXPH1 CELF6 DCUN1D1 CACNA1B GNAS CHRNB3 RIMS3 GNB1L DLGAP2 HS3ST5 POT1 KMT2E PCDHAC1 PCDHA10 XPO1 CNTNAP5 CHST5 PDE4B SEMA5A GRM4 FHIT PHF8 ADARB1 UBE3C ASS1 TGM3 CAMSAP2 MIB1 UPF2 ITGB7 KDM6B WNT1 PDZD4 FGA KCNMA1 CNTNAP3 PHF2 LIN7B CDH8 ASXL3 ASMT HOXB1 KDM5C PRKD1 RAB11FIP5 SGSH STX1A FRK VIP ETFB RHOXF1 EPHB2 C4B AHI1 CTTNBP2 DRD1 GABRQ TM4SF20 TAF1L ZMYND11 OPRM1 APC ZBTB16 CSNK1D PRKN KCNT1 XIRP1 ESR2 NIPA1 NLGN1 PCDH15 SYN1 IL1RAPL2 MYO1A PDE4A CYP11B1 SETDB1 MAGED1 LAMC3 GAD1 NCKAP5 NOS2 ESRRB CD99L2 SETBP1 CACNA1C SYN2 DOCK10 FAN1 VASH1 GPR139 NRCAM NCKAP1 KANK1 ANK3 OR1C1 ADSL RASD1 MYH4 DRD2 ACY1 HTR1B FGD1 GRM5 PLCD1 PCDHA8 KCND2 BCL11A DAGLA GUCY1A2 ARID1B AGBL4 CXCR3 CECR2 CDC42BPB MAPK3 AP1S2 CBS NBEA NEFL SNTG2 NOS1AP CREBBP PEX7 TLK2 FABP5 ZSWIM5 APBA2 MAOA BCKDK CACNA1I PCDHA3 TTI2 FEZF2 GPD2 ANK2 MAPK8IP2 GNA14 RAB19 ZNF517 JARID2 IL1R2 PTPN11 SND1 TSC1 TPO DHCR7 FRMPD4 EP400 DEPDC5 RERE TBL1XR1 ADRB2 TRIO DOCK4 OTX1 SMG6 DEAF1 CNR1 PRODH PRKCB EIF4E EPHB6 DAB1 FOLH1 RELN FER TOP3B MED13L RBM8A YTHDC2 DUSP22 SLC1A1 GAP43 NSD1 CACNA2D3 SLC6A4 EPHA6 EML1 UBL7 TSPOAP1 AMT MTR KMT2C AGTR2 GAS2 PAFAH1B1 AFF2 CNTN4 GOLM2 SYN3 EPS8 CDKN1B ITGB3 HYDIN ARNT2 PTPRT CTCF P2RX4 DDC UBA6 EFR3A DAPP1 PCDH9 CADPS2 HUWE1 MECP2 TTN SOD1 DIP2A HDAC4 CMIP SETD2 PLXNA4 UBR5 ARHGAP24 PCDHA5 PCDHA9 NEXMIF CIB2 NFIA DDX11 CTNNA3 RGS7 FBXO15 GALNT14 DPYD DMD BCL2 ADCY5 ST7 BIN1 CA6 GATM TYR JMJD1C ASTN2 ABCA7 LRFN5 DST DLX6 GSK3B OXTR GABRB1 NCKAP5L AMPD1 XPC GABRA3 CDH11 CTNNB1 KHDRBS2 HLA-A DLGAP3 MTF1 AFF4 CNTN3 GPC6 SDC2 KCNQ2 WNK3 IQSEC2 LAMA1 ANXA1 ABAT LMX1B PSMD10 CELF4 GRPR PTEN TRIP12 HTR3C SCN1A CD44 UPF3B RNPS1 SLC22A15 BRAF PIK3CG ARHGAP11B MED12 EEF1A2 RB1CC1 FLT1 ATP2B2 CNTN6 DMPK ZNF18 MC4R DLG4 ERG TSC2 ATP10A PARD3B SLC25A14 CNTN5 PLAUR LZTS2 TNIP2 TCF20 TDO2 ALDH1A3 TCF4 ASH1L MCPH1 LEP KIT TRPM1 HOMER1 EP300 CLSTN3 PCDHA11 PINX1 HTR3A TPH2 NLGN3 HTR2A MARK1 ADA PCDHA6 SERPINE1 GRIN2B MAOB RASSF5 CAMTA1 GRID1 SLC16A3 CC2D1A CDKL5 TRPC6 SLC25A24 DIPK2A BTAF1 TH PCDH10 PTGER3
Column: pone.0153329.s001.xls-SFARI_genes-human_12-2014-S1_Table_SFARI_genes_from_Human_Gene_Module_updated_December_2014
Caption: Gene Module of SFARI Gene. ASD genes were downloaded from SFARI Gene–Human Gene (https://gene.sfari.org/autdb/HG_Home.do, **S1 Table**)  SFARI genes from Human Gene Module (updated December, 2014).(XLS)  Click here for additional data file

Genes (658): APBA2 BTAF1 KHDRBS2 RPP25 HTR3C CADM1 MARK1 ARHGAP24 STX1A RAB39B CNTN5 ATP10A CXCR3 PHF2 DNAJC19 CTCF RPS6KA3 ACY1 FOXG1 EXOC6B MBD3 CHRM3 TOP1 SAE1 FER TNRC6B AUTS2 KCNJ10 NEFL PARD3B SLIT3 DPYD SYAP1 MRTFB PDE1C NR3C2 GNA14 SERPINE1 GLRA2 OPHN1 ARX MAPK1 ST8SIA2 HTR3A DAPK1 MAGED1 SLC9A9 PSD3 EPHB2 ITGA4 NTRK1 NELL1 PXDN CHD8 SEMA5A CLSTN3 TSC1 DOLK PRODH THBS1 CACNA1H DCUN1D1 SATB2 WNT2 ERG FGD1 C4B GUCY1A2 GLO1 ADA PDE4B TRIM33 GRIN2A LRPPRC POGZ HOXA1 DEAF1 BDNF SNRPN RERE CACNA1I REEP3 RAPGEF4 SOD1 MAPK8IP2 NIPA1 GRM5 CDH9 FBXO15 XPO1 PPFIA1 NRG1 NPAS2 DRD1 MBD5 WDFY3 ADSL DLG4 DNER EML1 GAN RASSF5 PCDH19 ZBTB16 GRM8 PATJ EPHB6 ESR2 GALNT13 ANKRD11 EP300 KPTN DISC1 SND1 TUBGCP5 PRUNE2 CACNA1C RHOXF1 CD44 P2RX4 PIK3R2 KCND2 NDUFA5 PCDHA13 ATRNL1 ATRX BCL11A HS3ST5 ROBO1 CA6 EIF4E PRICKLE1 NBEA ATG7 SYNE1 FGA DRD2 VPS13B TBC1D7 SLC22A15 EEF1A2 MBD4 SCN2A IQSEC2 SLC6A3 SYN1 LAMA1 NLGN1 KATNAL2 MED12 SLC6A8 GALNT14 MED13L ICA1 ZNF18 TOP3B MTF1 FRMPD4 PITX1 NOS1AP LIN7B RELN GRIN2B TBL1XR1 CADPS2 NLGN2 XIRP1 AFF4 PCDHA12 DDX11 ANK2 CYP11B1 STXBP5 BIN1 SHANK3 CACNB2 TNIP2 MYO16 ZMYND11 CHRNA7 DRD3 NEXMIF FOXP2 DMD ABCA7 SHANK1 DAB1 PTCHD1 ASXL3 HMGN1 PPP1R3F TSPOAP1 SLC25A14 KDM5C PCDH15 RIMS3 AMPD1 PRKCB SLC4A10 DCTN5 GRPR WNT1 FMR1 PCDHA10 UPF3B GPC6 FABP5 OPRM1 SDK1 RASD1 SYNGAP1 PAX5 LAMB1 SLC30A5 DHCR7 FABP3 TBR1 GSTM1 LRP2 HTR1B PCDHAC2 WNK3 GABRA1 CNR1 DDX53 NCKAP5L SLC35A3 CEP290 SNX19 SNTG2 CACNA1D DPP10 AP1S2 POT1 LEP SLC24A2 ASS1 DMPK APP TCF7L2 RAI1 FAM135B CNTN6 PON1 AR ST7 CDH22 SCN8A KIT PTPRT SMG6 ASTN2 ALDH1A3 TMEM231 SBF1 LRRC1 VIL1 ADARB1 MSR1 CD38 APH1A PTGS2 HNRNPH2 TRPC6 TLK2 ALOX5AP CHD2 GPR37 KDM6B OGT MECP2 HLA-DRB1 PLCB1 SETDB1 RBMS3 TYR GAS2 TRIP12 UBA6 DIPK2A FLT1 NOS2 PRKD1 TM4SF20 VIP STK39 ANK3 ADORA2A GABRB1 TOMM20 CIMAP1D GATM RORA GTF2I ARNT2 DDC DEPDC5 PRKN PCDH9 CIB2 SOX5 ZNF713 SETD2 GRID1 UPF2 GABRQ IL1R2 OXTR PIK3CG PCDHA8 KCNMA1 TSC2 POMGNT1 FOXP1 AGMO TTN CDC42BPB TBX1 ZNF827 PSMD10 STXBP1 DLX2 NSMCE3 EGR2 FOLH1 CLTCL1 EPC2 CNR2 CACNA1F MTHFR DUSP22 MAGEL2 SLC29A4 PCDHA6 AGBL4 MAPK3 PTPRB PER1 ADK CECR2 CYFIP1 DST NRCAM YWHAE GSK3B ZNF407 PCDHA4 SH3KBP1 KMO CNTNAP3 CNTN3 YTHDC2 MC4R SLITRK5 GIGYF1 AFF2 PAFAH1B1 GPHN MSN NFIA DYRK1A FHIT AGTR2 BBS4 NLGN4Y DOCK10 MACROD2 PCDHGA11 HEPACAM HLA-A MCC DYDC1 CBS UBE3B ADRB2 THRA APC MYO9B GRM4 RPS6KA2 PLCD1 TAF1C MAOA PCDHA11 UBE2H CSNK1D CTTNBP2 ATXN7 PHF8 BRAF F13A1 KIF5C HSD11B1 CELF4 RIMS1 BRCA2 HTR2A SETBP1 PTPN11 GABRA3 GNB1L SLC1A1 ADCY5 MYO1A SLC25A27 DYDC2 NLGN3 DIP2A MYH4 KDM5B MCPH1 ADORA3 CAMK4 KIAA1586 HERC2 BCKDK GABRA4 BCL2 ZNF517 UPB1 ROBO2 GRIK2 DNM1L XPC DCX TH PAH CHD7 KCTD13 PECR IMMP2L ALDH5A1 FBXO33 HDAC6 TSN AMT IL1RAPL1 ZNF385B ETFB DSCAM ZBTB20 PLN SLC9A6 CX3CR1 GABRB3 EHMT1 CNTNAP5 GRM1 SDC2 LRRC7 PEX7 SEZ6L2 SCN7A ASH1L NCKAP1 TDO2 NIPBL GRIP1 BICDL1 KANK1 UBL7 SETDB2 RGS7 HTR7 VASH1 KLC2 PRICKLE2 RAB19 FAN1 GAD1 MDGA2 CACNA1G JARID2 HOMER1 PCDHA5 LMX1B FGFBP3 FEZF2 CC2D1A GSN EPS8 SYN3 TRIO CDKN1B SCN1A PPP1R1B HUWE1 UBR5 EN2 ITGB7 NRXN2 PLAUR RNPS1 EPHA6 EXT1 GOLM2 HRAS CDH10 CHST5 KCNT1 TCF4 TERB2 FRK SLC16A3 SLC6A4 COP1 DLX6 TCF20 IL1RAPL2 NCKAP5 SLC25A24 MIB1 KMT5B ERBB4 CDKL5 NTNG1 SGSH PCDHA3 CSMD1 RPL10 SCFD2 PCDHA9 JMJD1C NLGN4X ZNF804A RAB11FIP5 OR1C1 CTNNA3 MYT1L KCNJ2 AGAP1 FAT1 RBFOX1 TPH2 HYDIN TRPM1 PCDH8 CACNA2D3 CHRNB3 DLX1 YEATS2 HCFC1 INPP1 CNTNAP4 CDH11 TBC1D5 CMIP NAA15 ABAT SLC38A10 GRID2 SYT17 ARID1B DLGAP2 AHI1 DLGAP3 NSD1 CD99L2 ARHGAP15 RB1CC1 SGSM3 PCDH10 KCNQ2 SHANK2 UBE3A PINX1 PLXNA4 ESR1 GPX1 SLC16A7 CNTN4 ZSWIM5 LAMC3 CUL3 CAMTA1 PCDHA2 BAIAP2 GNAS NRP2 OTX1 EFR3A MBD6 SYT3 TGM3 ESRRB DAPP1 ZNF8 CTNNB1 MEF2C GRIN1 NIPA2 TPO PTEN CREBBP ATP2B2 DAGLA HDAC4 PCDHA1 UBR7 RBM8A SYN2 UBE3C CDH8 HCN1 NRXN1 ANXA1 NTRK3 ASMT EP400 DPP6 DIAPH3 SRD5A2 CACNA1B MBD1 USP9Y PDZD4 SLC39A11 MAP2 TBL1X NF1 MAOB WAC FBXO40 TAF1L GAP43 C12orf57 GPR139 MET NXPH1 PTPRC EIF4EBP2 FABP7 DOCK4 PCDHA7 MTX2 LRFN5 PTGER3 GPD2 TMLHE SETD5 TSPAN7 LZTS2 SLC25A12 MTR SUCLG2 AVPR1A ADNP CAPRIN1 HOXB1 ADAMTS18 KCNQ3 CNTNAP2 PDE4A NRXN3 PCDHAC1 SPAST ITGB3 CELF6
Column: pone.0153329.s002.xls-KEGG-Unnamed_1; pone.0153329.s002.xls-CC-Unnamed_1; pone.0153329.s002.xls-MF-Unnamed_1
Caption: (MF) ontologies), were computed individually. Data obtained from this procedure can be found in **S2 Table**  Tables and overlap matrix for ASD genes that associated with the enriched KEGG pathways and GO groups.The enrichment analyses data for KEGG and GO (BP, CC and MF) groups were shown in four separate sheets labeled as "KEGG", "BP", "CC", and "MF". Each data sheet contains two parts: the one above is a table of the enriched gene sets, and the one below is the gene set overlap matrix.(XLS)  Click here for additional data file

Genes (659): XPO1 PLCB1 UBE3A NLGN2 PTPN11 DOLK PCDH19 CNTN3 MAOA TYR SCN7A ZSWIM5 MTHFR EIF4EBP2 DSCAM DISC1 CDKN1B DMPK OTX1 MACROD2 ZNF407 APP SCN1A CACNA1H DCTN5 ATG7 PCDHGA11 CACNA1F KDM5C BCKDK NEXMIF JMJD1C SYN3 TTN SLC39A11 UPB1 NFIA NELL1 ESR1 AFF4 SAE1 SCN8A HTR3C ESRRB ANKRD11 ALDH5A1 TMEM231 CACNB2 DIAPH3 HDAC4 CBS SLC9A9 CLTCL1 SLC16A7 PTPRC C4B FGFBP3 PEX7 PER1 CNTNAP2 PAFAH1B1 DDX11 HUWE1 MBD3 DNM1L NRXN3 HTR2A SLC25A24 XIRP1 BAIAP2 DYDC1 PCDHA1 TMLHE EXOC6B DIP2A PSMD10 TNRC6B RERE SLC25A27 CNTNAP3 CHD2 NOS2 KCNQ2 SND1 VPS13B IL1R2 LAMC3 MYH4 PCDHAC1 FBXO33 ITGB7 ADK APBA2 TOMM20 DRD1 GLO1 MYO1A GABRQ GNB1L GIGYF1 CNTNAP5 FABP3 ST7 NRG1 ANK2 GSK3B CDH11 NEFL PRKD1 DAB1 KIT SEZ6L2 IL1RAPL1 KPTN AUTS2 SLC29A4 PIK3R2 MAP2 NDUFA5 CD99L2 SHANK3 EPHB6 KIAA1586 DDC FOXP1 RAPGEF4 WDFY3 EPHB2 RPS6KA3 SDC2 WAC CSMD1 ASXL3 TRIP12 PITX1 GPHN HTR7 ANXA1 RASD1 MYT1L HOXB1 LRRC1 HMGN1 FMR1 ARHGAP15 DLG4 TNIP2 PCDHA11 CREBBP CACNA1D PARD3B ZMYND11 SYNE1 BRCA2 DMD TAF1L PATJ MYO16 SLC6A4 FABP7 NTNG1 DRD3 PDE1C DCX SYAP1 ADCY5 WNT2 PDE4B ERG MED12 RBFOX1 FER GABRA4 SDK1 DCUN1D1 TAF1C RAB11FIP5 CECR2 GALNT13 KANK1 RGS7 GABRA3 PIK3CG OGT NBEA ATRNL1 RPS6KA2 ZNF804A ATRX HTR3A SLC22A15 CTTNBP2 ADRB2 STK39 FOXP2 HOXA1 TGM3 TCF4 UBR5 RB1CC1 PLAUR ZBTB16 PAX5 CDH10 ARID1B THBS1 MSN BIN1 GNA14 KMT5B ALOX5AP IQSEC2 GAN BICDL1 POT1 CADPS2 FGA SLC38A10 EP400 SETD2 RIMS1 SPAST CACNA1B DUSP22 ITGA4 PRICKLE1 TPO SLC16A3 OPHN1 NSMCE3 PINX1 CDC42BPB BCL11A PRKN GRID1 NIPA2 TBX1 TSN EXT1 SLC9A6 LIN7B NCKAP1 TBC1D7 JARID2 TLK2 AGTR2 FHIT NIPA1 SYT17 VIP SERPINE1 SYN1 PON1 CSNK1D MAPK8IP2 CHRM3 SCFD2 PCDHAC2 SHANK1 SETDB1 FBXO40 GRM5 EFR3A CELF6 IMMP2L TRIM33 CNTN5 UBE2H SATB2 SLITRK5 RPL10 TH MCPH1 TDO2 STX1A SHANK2 RASSF5 KDM6B PPP1R1B CDH22 TOP1 HSD11B1 NCKAP5 PSD3 TRPM1 DRD2 SEMA5A MARK1 SYT3 SLC35A3 NLGN4Y ITGB3 TCF20 PDE4A GRM8 GALNT14 LMX1B COP1 CUL3 HOMER1 MTR NCKAP5L PCDHA5 RAB39B CC2D1A NLGN4X ZBTB20 MTF1 HRAS CNR2 PRKCB SLC25A14 TRPC6 DNER CAMTA1 CHD7 GRIK2 AMPD1 EIF4E MAOB DOCK4 UBR7 PCDHA7 LRP2 GPX1 NLGN3 ALDH1A3 HTR1B XPC SYNGAP1 STXBP1 ANK3 GNAS ADORA3 SOD1 KCNT1 NLGN1 SBF1 AR CACNA1C GRM1 SETDB2 VIL1 DPYD EPC2 PCDH9 CEP290 KLC2 ETFB GLRA2 YWHAE VASH1 AGAP1 OXTR POGZ SLC6A8 LRRC7 YTHDC2 P2RX4 ASS1 ARNT2 GSTM1 ADA MEF2C PECR DIPK2A DEAF1 PTPRT CIMAP1D NTRK3 PDZD4 BBS4 CACNA1G GABRA1 KIF5C GABRB1 ICA1 BTAF1 DST CNR1 CTNNB1 SMG6 ZNF8 TBC1D5 DLX2 PCDHA2 PCDHA10 CNTN4 RORA ASTN2 AGBL4 CHD8 ROBO2 TERB2 ASH1L PTGER3 ESR2 GRIP1 GRIN2B SUCLG2 SGSM3 FRK EHMT1 GPR139 KCND2 NSD1 KCNMA1 PLXNA4 BDNF HP AVPR1A ADORA2A FOXG1 NF1 HLA-A RHOXF1 CXCR3 CDKL5 HNRNPH2 TCF7L2 CIB2 SYN2 DNAJC19 BCL2 GPR37 NIPBL WNT1 TM4SF20 PHF8 SLC25A12 ATXN7 EPS8 KHDRBS2 GRIN2A RPP25 ARHGAP24 PCDHA6 FAN1 SLC6A3 PCDHA13 MAGEL2 PPFIA1 PTCHD1 SETD5 PRICKLE2 PCDHA3 MAPK3 KATNAL2 MCC DAPP1 UBA6 DPP10 SLC30A5 PCDHA12 DOCK10 SNTG2 CDH8 NRXN2 MECP2 CTNNA3 RELN SETBP1 MC4R CELF4 GRID2 CNTNAP4 PTEN CTCF PCDHA9 DLX1 KDM5B DLX6 GRPR TBL1X CD38 FBXO15 RAI1 TUBGCP5 EN2 FEZF2 ADAMTS18 F13A1 CYFIP1 SLC24A2 FRMPD4 GAS2 SLIT3 ZNF713 UPF2 KMO PTPRB MRTFB DLGAP2 ST8SIA2 REEP3 PCDH15 FAM135B HLA-DRB1 CACNA1I FABP5 CAPRIN1 PPP1R3F LAMB1 HS3ST5 AFF2 DPP6 ACY1 GPD2 GABRB3 TRIO PRUNE2 RBMS3 PHF2 USP9Y MET MED13L BRAF HEPACAM FLT1 RIMS3 MBD6 HCFC1 EGR2 AP1S2 ARX CACNA2D3 UBL7 SNX19 POMGNT1 AGMO LEP KCNQ3 MYO9B MBD5 EEF1A2 LRFN5 TPH2 LZTS2 DLGAP3 KCNJ2 DDX53 UPF3B GRM4 YEATS2 NOS1AP CHRNB3 HDAC6 CLSTN3 ZNF827 PTGS2 GUCY1A2 SCN2A TOP3B GAD1 ADNP ADSL NTRK1 SLC1A1 RNPS1 APC HYDIN KCNJ10 ERBB4 APH1A FOLH1 FAT1 GSN ZNF18 CMIP ASMT MDGA2 PLCD1 NRXN1 PCDHA8 PCDH8 ROBO1 UBE3C LAMA1 MBD1 DEPDC5 NRCAM GATM ADARB1 RAB19 SOX5 STXBP5 PLN ZNF385B RBM8A EML1 GTF2I FGD1 ABAT SLC4A10 OPRM1 CHST5 NPAS2 ZNF517 MTX2 CHRNA7 HCN1 PRODH TBR1 HERC2 NXPH1 MSR1 CNTN6 MBD4 TBL1XR1 KCTD13 AHI1 NRP2 CA6 DAGLA AMT TSPOAP1 SGSH PCDH10 CDH9 SNRPN CD44 DYDC2 INPP1 PXDN MAPK1 DYRK1A LRPPRC CADM1 IL1RAPL2 NR3C2 TSPAN7 SH3KBP1 MIB1 WNK3 ABCA7 GPC6 THRA EPHA6 NAA15 ATP2B2 UBE3B GRIN1 GAP43 C12orf57 DAPK1 OR1C1 TSC1 CAMK4 GOLM2 CYP11B1 SRD5A2 PCDHA4 EP300 DHCR7 MAGED1 PAH CX3CR1 ATP10A TSC2
Column: pone.0153329.s002.xls-BP-Unnamed_1

Paper: PMC4824422
